Paper: PMC11977886
Source: Rummagene, which extracts columns of genes from supplementary tables. Genes are given as human symbols even where the study used another organism, and not in the table's order.

Column: 12974_2025_Article_3421.nxml-Table_2-Primer
Genes (27): TBX21, TJP1, IL10, CD80, TRPV3, NFATC1, CCL5, TRPV1, IL17F, CXCL11, FOXP3, NFATC2, STAT3, CXCL12, TRPV2, CXCL10, CCL4, GATA3, NFATC3, CCL2, CCL3, TRPV4, IL17A, CCL20, CCL18, CD86, IL6
